Paper: PMC12020306
Gene lists read by software from the paper's tables and supplementary files (Rummagene). Names were converted to human gene symbols, whatever the organism studied; row order is not kept.

Column: 12967_2025_Article_6455.nxml-Table_1-Gene
Genes (7): CLSPN, IFI44L, OAS1, OAS2, OAS3, STAT1, XAF1
